Paper: PMC10150516 (part 4 of 10)
Source: Rummagene, which extracts columns of genes from supplementary tables. Genes are given as human symbols even where the study used another organism, and not in the table's order.

Column: 13073_2023_1179_MOESM3_ESM.xlsx-AS_nuc-Gene
Genes (1353): A1CF, A2M, AAK1, ABCA1, ABCC8, ABCC9, ABCG1, ABHD18, ABL2, ABLIM1, ABTB3, ACAD11, ACBD3, ACIN1, ACSL4, ACTB, ACTG1, ACTN1, ACTR2, ACTR3, ADAM12, ADAM17, ADAMTS1, ADAMTS12, ADAMTS2, ADAMTS6, ADAR, ADCY3, ADD1, ADD3, ADGRA2, ADGRF5, ADGRV1, ADK, AEBP1, AFAP1, AFF4, AGBL4, AHCYL1, AHNAK, AIG1, AKAP12, AKAP13, AKNA, ALCAM, ALDH1A1, ALDH1L2, ALPK3, AMOTL1, ANAPC4, ANGPT2, ANGPTL4, ANKHD1, ANKLE2, ANKRD10, ANKRD11, ANKRD17, ANKRD28, ANKS1A, ANKS1B, ANKUB1, ANO1, ANO6, ANTXR1, ANXA1, ANXA5, AOPEP, AP2A1, AP2M1, AP3M2, AP5Z1, APBB2, ARF1, ARFGAP1, ARFGEF3, ARGLU1, ARHGAP10, ARHGAP21, ARHGAP24, ARHGAP26, ARHGAP32, ARHGAP42, ARHGAP44, ARHGEF10, ARHGEF12, ARHGEF17, ARHGEF2, ARHGEF28, ARHGEF40, ARID3A, ARID5B, ARL15, ARMC9, ARPC2, ASAH1, ASAP2, ATF4, ATG16L2, ATG7, ATP2A2, ATP2A3, ATP6V1C1, ATP6V1G1, ATP8A1, ATRNL1, ATXN1, AUTS2, B2M, B4GALT1, BABAM2, BACH1, BAIAP3, BASP1, BAZ2B, BCAT2, BGN, BHLHE40, BHMT2, BICC1, BICD1, BICDL1, BMP1, BMPR2, BNC2, BOD1L1, BRD2, BRI3, BTBD7, BTBD9, BTG1, BTG2, C11orf96, C1GALT1, C1S, C1orf21, C5orf24, CACNA1A, CACNA1B, CACNA1C, CACNA1D, CACNA2D1, CACNB2, CADM1, CADPS, CALCOCO1, CALD1, CALM2, CALR, CALU, CAMK2B, CAMK2G, CAMKK1, CAMKMT, CAND1, CANX, CAPN13, CASR, CAVIN1, CBFA2T2, CBLB, CBX3, CCDC102B, CCDC144A, CCDC82, CCN1, CCN2, CCN4, CCND2, CCNL1, CCNL2, CCSER1, CD276, CD59, CD63, CD81, CD99, CDC37, CDC42EP3, CDC42SE1, CDH1, CDH11, CDH18, CDH20, CDH22, CDK13, CEBPB, CELF1, CELF4, CEP112, CEP170, CEP95, CERCAM, CERS6, CFAP69, CFDP1, CFL1, CHD2, CHD4, CHD7, CHD8, CHGA, CHGB, CHRM3, CHST11, CHST15, CHST9, CHSY1, CKAP4, CLASP2, CLCN7, CLEC11A, CLIC4, CLINT1, CLIP1, CLOCK, CLTC, CMIP, CMTM8, CMYA5, CNKSR3, CNN3, CNTLN, CNTN1, CNTN4, CNTN5, COBL, COL12A1, COL15A1, COL16A1, COL18A1, COL1A1, COL1A2, COL3A1, COL4A1, COL4A2, COL5A1, COL5A2, COL5A3, COL6A1, COL6A2, COL6A3, COL7A1, COL8A1, COMMD1, COPA, CPD, CPE, CPEB3, CPNE4, CREB3L1, CREB5, CREBRF, CREBZF, CRISPLD2, CRLF1, CRY1, CRYBG3, CSDE1, CSGALNACT2, CSNK1A1, CSNK1E, CSRNP3, CSTB, CSTPP1, CTNNA1, CTNNA2, CTNNA3, CTNNB1, CTSB, CTSC, CTSD, CTSL, CTTN, CYGB, CYP1B1, CYP7B1, CYRIB, CYTH3, DAB1, DAB2, DAB2IP, DACH1, DACH2, DAPK1, DCBLD1, DCBLD2, DCLK1, DCN, DDHD1, DDIT3, DDR2, DDX17, DDX18, DDX21, DDX24, DDX39B, DDX3X, DDX5, DEGS1, DENND2A, DENND2B, DENND4A, DENND5B, DEPP1, DGKH, DGKI, DICER1, DIDO1, DIP2B, DIP2C, DKK3, DLC1, DLG1, DLG2, DMD, DNAH14, DNAJB14, DNAJC6, DNM1, DNMT3A, DOCK1, DOCK10, DOCK3, DOCK4, DOCK6, DOCK7, DOK6, DPH6, DPP6, DPYSL2, DSCAM, DSCAML1, DSE, DSP, DTNA, DYNC1H1, DYNC1I1, DYNC1I2, DYNC2H1, DYRK2, DYRK3, E2F3, EBF1, EDA, EDARADD, EDNRA, EEA1, EEF1A1, EEF1D, EEF2, EFCAB13, EFNA5, EGFR, EGR1, EHBP1, EHD2, EIF1, EIF3A, EIF4A1, EIF4A2, EIF4G1, EIF4G2, EIF5, EIF5B, ELAPOR1, ELAVL4, ELF3, ELL2, ELP4, EMILIN1, EML4, EML5, EML6, EMP1, ENAH, ENC1, ENPEP, ENTREP2, EPAS1, EPB41, EPB41L2, EPHA3, EPS8, ERBIN, ERICH1, ERO1B, ESRRG, ETS1, EVA1B, EXT1, EYS, F2R, FAAH2, FADS1, FADS2, FAF1, FAM133B, FAM135B, FAM20C, FAM216B, FAP, FARP1, FASN, FAT1, FBLIM1, FBN1, FBXL17, FBXL7, FBXO17, FBXO32, FBXW7, FDPS, FERMT2, FGD4, FGF12, FGF14, FKBP10, FLNA, FLNB, FMN1, FMN2, FMNL3, FMOD, FN1, FNBP1L, FNBP4, FNDC3B, FNIP1, FOCAD, FOS, FOSB, FOXO1, FOXP1, FOXP2, FRMD4A, FRMD4B, FRMD6, FSTL1, FSTL4, FTH1, FTL, FTO, FUS, FXYD2, G6PC2, GABBR1, GABRB3, GAD2, GART, GAS6, GAS7, GBP1, GCC2, GCG, GCH1, GCLM, GDA, GDAP1, GDF15, GEM, GFPT2, GGA2, GGT5, GIPR, GLCCI1, GLG1, GLI2, GLI3, GLIS3, GLRA1, GNAO1, GNAS, GNG4, GOLGA3, GOLGA8A, GOLGB1, GOLIM4, GON4L, GPATCH2L, GPC1, GPC6, GPHN, GPI, GPM6A, GPNMB, GPR158, GRAMD2B, GREM1, GRIA2, GRIA3, GRIA4, GRIK2, GRM4, GRN, GSE1, GSN, GUCY1A2, HADH, HAS2, HDAC7, HDAC9, HDGFL3, HEG1, HERC4, HERPUD1, HES4, HEYL, HGS, HIC1, HIF1A, HIVEP1, HIVEP3, HK1, HM13, HMGB1, HMGCLL1, HMGCS1, HMGXB3, HMOX1, HNRNPA2B1, HNRNPA3, HNRNPDL, HNRNPH1, HNRNPK, HNRNPU, HNRNPUL2, HOOK2, HOXB3, HP1BP3, HS6ST3, HSP90B1, HSPA5, HSPA9, HTRA3, HYCC1, IAPP, IARS1, ICA1, IDS, IER2, IER3, IFI16, IFRD1, IGF1R, IGF2R, IGFBP3, IGFBP4, IGFBP5, IGFBP7, IL16, ILF3, INHBA, INS, INSIG1, IQGAP1, IQSEC1, ISLR, ITGA1, ITGA11, ITGA5, ITGAV, ITGB1, ITGB3, ITGB5, ITM2B, ITPR2, ITPR3, ITPRID2, ITPRIP, ITPRIPL2, JAG1, JAK1, JAKMIP2, JARID2, JAZF1, JUN, JUNB, JUND, KALRN, KANK2, KCNB2, KCNE4, KCNH1, KCNJ6, KCNK1, KCNMA1, KCNMB2, KCTD8, KDM5B, KHDRBS1, KHSRP, KIAA0319, KIAA1755, KIAA1958, KIF13A, KIF1A, KIF21A, KIF5C, KIRREL1, KIRREL3, KITLG, KLF6, KLF7, KLF9, KLHL24, KLHL29, KSR1, KSR2, KTN1, LAMA2, LAMA4, LAMB1, LAMB2, LAMC1, LAMC3, LAMP1, LAPTM4A, LARGE1, LATS2, LDLR, LDLRAD3, LDLRAD4, LEF1, LENG8, LGALS1, LHFPL2, LHFPL4, LHFPL6, LIMA1, LIMCH1, LIMS1, LINGO2, LIPG, LITAF, LLGL2, LMNA, LMO4, LOXL2, LOXL4, LRBA, LRFN2, LRP1, LRRC32, LRRC8D, LRRFIP2, LRRTM4, LSAMP, LTBP1, LTBP2, LTBP4, LUC7L3, LUM, LZTS1, M6PR, MACF1, MACROD2, MACROH2A1, MAGI1, MAGI2, MAGI3, MAML2, MAML3, MAN1A1, MAP1B, MAP2, MAP3K20, MAP3K4, MAP4, MAP4K4, MAP4K5, MAP7, MAPK10, MAPKAPK2, MARCKS, MARK3, MAST4, MBD5, MCF2L, MCF2L2, MCL1, MCPH1, MCTP2, MDFIC, MDM4, MED13L, MED27, MEF2C, MEIS2, MFGE8, MGAT4A, MGP, MIA3, MICAL2, MICAL3, MICALL2, MIS18BP1, MLXIP, MLXIPL, MMP11, MMP14, MMP2, MNX1, MOB1B, MPDZ, MPHOSPH8, MPRIP, MRC2, MSMO1, MSRB3, MT-CO1, MT-CO3, MT-CYB, MT-ND1, MT-ND2, MT-ND4, MTCH1, MTDH, MTMR7, MTPN, MTSS1, MTUS2, MXRA5, MYADM, MYH9, MYL12A, MYL12B, MYL9, MYLK, MYO1B, MYO1C, MYO1E, MYO3A, MYO5B, MYO9B, MYOF, MYT1L, N4BP2L2, NALF1, NAP1L1, NARS1, NAV1, NAV2, NAV3, NBEA, NBL1, NBPF26, NCAM1, NCK2, NCKAP1, NCOA7, NDRG2, NEBL, NEDD4L, NEGR1, NES, NEURL1, NEXMIF, NF1, NFASC, NFATC2IP, NFE2L2, NFIA, NHS, NHSL1, NHSL2, NID1, NID2, NIN, NKTR, NKX2-2, NLGN1, NMNAT2, NOC2L, NOL4, NOTCH1, NOTCH2, NOTCH3, NPAS3, NPC1, NPC2, NPDC1, NPHP3, NPM1, NR2F1, NR2F2, NR3C1, NR3C2, NR4A3, NRCAM, NRDC, NREP, NRG1, NRP1, NRP2, NRXN1, NTM, NTN1, NUCLEOLIN, NUPR1, ODF2L, OGT, OSBPL8, OXR1, P4HB, PABPC1, PAG1, PAK3, PALM2AKAP2, PAM, PAPOLA, PAPPA2, PAPSS2, PARM1, PARP14, PARVA, PATJ, PAX6, PAXBP1, PBX1, PCDH18, PCDH7, PCLO, PCMTD1, PCNX1, PCNX4, PCOLCE, PCSK1, PCSK1N, PCSK2, PDE10A, PDE1A, PDE3A, PDE3B, PDE4C, PDE4D, PDE5A, PDE7B, PDGFRB, PDIA3, PDIA6, PDK4, PDLIM3, PDZD2, PDZRN3, PEAK1, PELO, PHACTR2, PHF20L1, PHF21A, PHGDH, PHLDA1, PHLDB1, PHLDB2, PHTF2, PIEZO1, PIEZO2, PIK3R1, PITPNC1, PKM, PKN2, PLAT, PLCB1, PLCB4, PLCE1, PLCL2, PLCXD3, PLEKHA6, PLEKHA7, PLEKHG2, PLEKHH2, PLIN2, PLK3, PLOD2, PLPPR1, PLSCR4, PLXDC1, PLXDC2, PLXNA1, PLXNA2, PLXNB2, PLXND1, PMEPA1, PMP22, PNKP, PNN, POLR2J3, POSTN, POU6F2, PPARGC1B, PPFIBP1, PPIB, PPL, PPM1E, PPM1L, PPP1R12A, PPP1R15A, PPP1R9A, PPP2R2C, PRDX1, PRICKLE1, PRKAG2, PRKCA, PRKCE, PRKCH, PRKD3, PRKDC, PRKG1, PRKN, PRP4K, PRPF38B, PRR16, PRRC1, PRRC2C, PRRX1, PRUNE2, PSAP, PSD3, PTEN, PTGIR, PTGS2, PTH2R, PTK7, PTMA, PTPN12, PTPN3, PTPN4, PTPRD, PTPRE, PTPRF, PTPRG, PTPRJ, PTPRN, PTPRN2, PTPRT, PUM3, PXDN, RAB11FIP1, RAB26, RAB31, RAB3B, RAB3C, RAB3GAP1, RAB3IP, RABGAP1L, RAC1, RAD51B, RADX, RAI14, RALA, RALGAPA2, RALGPS1, RALYL, RAP1GAP2, RAPGEF4, RASA3, RASGRF1, RBFOX3, RBM25, RBM3, RBM39, RBM47, RBM5, RBMS1, RBMS3, RBMX, RBPMS, RCAN2, RCAN3, RCN3, RERG, REST, REV3L, RFX6, RFX8, RGL1, RGS7, RGS9, RHOQ, RIC3, RIF1, RIMBP2, RIMS2, RIN2, RNASEK, RND3, RNF130, RNF152, RNF24, RNH1, RNPS1, ROBO1, ROBO2, ROR1, ROR2, RORA, RPH3AL, RPL10, RPL11, RPL13A, RPL27A, RPL6, RPLP0, RPLP1, RPS16, RPS2, RPS28, RPS6KA3, RPS7, RPS9, RRBP1, RSRC2, RSRP1, RTF1, RTN1, RTN4, RTN4RL1, RUNX1, RUNX2, S1PR3, SAMD12, SAMD3, SAMD5, SAT1, SCAF11, SCAPER, SCD5, SCFD1, SCG5, SCGN, SCML1, SCN8A, SDC2, SDCBP, SDK1, SEC22B, SEC23A, SEC24D, SEC31A, SEC61A1, SECISBP2, SELENOH, SELENOM, SELENOS, SELENOW, SEMA6D, SEPTIN11, SEPTIN2, SEPTIN6, SEPTIN7, SEPTIN9, SERBP1, SERINC3, SERINC5, SERPINE1, SERPINH1, SET, SETX, SEZ6L, SF1, SF3B1, SFPQ, SFRP2, SGCD, SGIP1, SGPP2, SGSM1, SH3BP4, SH3GL2, SH3PXD2A, SH3PXD2B, SHC1, SHTN1, SIPA1L1, SIPA1L2, SIPA1L3, SKAP2, SKIL, SLC20A1, SLC20A2, SLC25A36, SLC25A37, SLC25A6, SLC29A4, SLC2A13, SLC2A3, SLC30A8, SLC35F3, SLC35F4, SLC36A1, SLC38A2, SLC38A4, SLC38A6, SLC39A11, SLC3A2, SLC44A5, SLC4A10, SLC4A7, SLC7A11, SLC7A2, SLC7A5, SLC8A1, SLF2, SLFN5, SLIT2, SMAD5, SMAD7, SMARCA2, SMARCA5, SMARCE1, SMC5, SMG1, SMG6, SMOC1, SMTN, SNAI2, SNAP25, SNRNP200, SNTG1, SNTG2, SNX29, SNX5, SNX9, SOBP, SON, SORBS2, SORL1, SOX4, SOX5, SP100, SPAG16, SPAG9, SPARC, SPART, SPATS2L, SPC25, SPECC1, SPHK1, SPNS1, SPOCK1, SPON1, SPON2, SPRY4, SPTAN1, SPTB, SPTBN1, SPTBN4, SQLE, SQSTM1, SRGAP1, SRGAP3, SRPX2, SRRM2, SRRM3, SRSF1, SRSF10, SRSF4, SRSF6, SRSF7, SS18, SSBP2, SSC5D, SSH1, SSH2, SST, ST18, ST3GAL5, ST6GALNAC5, STARD4, STARD9, STAT2, STAT6, STK17B, STK24, STK3, STK33, STRA6, STX1A, STXBP1, STXBP5L, SUGP2, SULF1, SULF2, SUSD4, SVIL, SVOP, SYBU, SYNCRIP, SYNE1, SYNE2, SYNJ2, SYT14, SYT7, TACC1, TAF1D, TAGLN, TANC2, TASOR2, TAX1BP1, TBC1D16, TBC1D23, TBC1D2B, TBC1D5, TBX2, TBX3, TCEA1, TCEAL9, TCERG1L, TCF25, TCF4, TFPI, TGFB1, TGFB3, TGFBI, THBS1, THBS2, THY1, TIAL1, TIAM1, TIMP1, TIMP2, TIMP3, TKT, TLN1, TM4SF4, TMBIM6, TMCC1, TMCC3, TMEM108, TMEM132B, TMEM132D, TMEM163, TMEM165, TMEM178B, TMEM196, TMEM214, TMEM63C, TMEM87B, TMF1, TMOD1, TNFAIP6, TNPO1, TNS1, TNS2, TNS3, TOP1, TOX, TOX3, TPD52, TPM1, TPM2, TPM4, TPR, TRA2B, TRAF5, TRAM1, TRAM2, TRAPPC10, TRAPPC9, TRIB2, TRIM2, TRIM38, TRIM56, TRIO, TRIP12, TRPA1, TRPM3, TRPS1, TSHZ2, TSPAN9, TTC28, TTC7B, TTR, TUBA1A, TUG1, TXNRD1, TYMP, UACA, UBA2, UBASH3B, UBE2E2, UGCG, UNC13A, UNC13B, UNC5B, UNC5D, UNC79, UNC80, USP46, VAT1L, VCAN, VCL, VCP, VIM, VMP1, VOPP1, VPS36, VSTM4, VWDE, WARS1, WASHC4, WDR26, WDR73, WIPI1, WNT4, WNT5A, WSB1, WWC1, WWOX, WWTR1, XAF1, XIAP, XKR4, XKR6, XPOT, XRCC5, XRN2, YAP1, YBX3, YIPF4, YWHAB, YWHAZ, ZBTB20, ZBTB38, ZBTB46, ZCCHC24, ZDHHC14, ZEB1, ZEB2, ZFAND5, ZFHX3, ZFP36L1, ZFPM2, ZFYVE16, ZFYVE28, ZMIZ1, ZNF207, ZNF208, ZNF217, ZNF331, ZNF37A, ZNF385D, ZNF469, ZNF483, ZNF516, ZNF518A, ZNF521, ZNF532, ZNF608, ZNHIT6, ZRANB1, ZRANB2, ZSWIM5, ZSWIM6

Column: 13073_2023_1179_MOESM3_ESM.xlsx-QS_nuc-Gene
Genes (1306): A1CF, A2M, ABCA1, ABCA3, ABCA5, ABCC8, ABCC9, ABHD18, ABHD3, ABI2, ABLIM1, ABLIM2, ABR, ABTB3, ACACA, ACACB, ACBD6, ACTB, ACTG1, ACTN1, ACTN4, ACTR3C, ADAMTS1, ADAMTS10, ADAMTS12, ADAMTS9, ADAP2, ADCY1, ADCY3, ADGRA2, ADGRF5, ADGRG5, ADGRV1, ADK, AFDN, AGBL4, AGTPBP1, AHCYL2, AHI1, AHNAK, AK9, AKAP12, AKAP13, AKT3, ALCAM, ALDH1A1, ALDH1L2, AMBRA1, AMOTL1, ANGPTL4, ANKH, ANKHD1, ANKLE2, ANKRD10, ANKRD26, ANKRD6, ANKS1B, ANKUB1, ANO1, ANO5, ANO6, ANXA5, AOPEP, APBA1, APC, ARB2A, ARF1, ARFGEF3, ARHGAP10, ARHGAP24, ARHGAP29, ARHGAP42, ARHGAP44, ARHGAP5, ARHGAP6, ARHGEF10L, ARHGEF17, ARHGEF2, ARHGEF28, ARHGEF3, ARHGEF40, ARID5B, ARL15, ARMC9, ARMCX4, ARMH3, ARPC2, ARRDC3, ASAH1, ASAP1, ASAP2, ASB3, ASCC3, ASXL3, ATE1, ATF4, ATG10, ATG7, ATP1B1, ATP2A3, ATP6V0A1, ATP9A, ATR, ATRNL1, ATXN10, AUTS2, B2M, B4GALNT3, BABAM2, BACH1, BACH2, BAZ1A, BBS9, BBX, BCAR3, BCAT2, BCR, BGN, BICDL1, BIRC6, BMPR1A, BTBD3, BTBD9, BTG1, BTG2, BTRC, C11orf96, C19orf25, C21orf58, C2CD2, C6orf89, CACNA1A, CACNA1B, CACNA1C, CACNA1D, CACNA2D1, CACNB2, CADM1, CADPS, CALD1, CALR, CAMK2B, CAMK2D, CAMK2G, CAMKK1, CAPN13, CARMIL1, CASR, CBFA2T2, CBLB, CCDC102B, CCDC144A, CCDC7, CCN1, CCN2, CCND2, CCNH, CCNL1, CCNL2, CCNY, CCSER1, CD2AP, CD36, CD59, CD81, CD99, CDC42BPA, CDC42EP3, CDC50A, CDH1, CDH10, CDH11, CDH18, CDH22, CDH6, CDK14, CDK8, CDKAL1, CDON, CEBPB, CELF4, CEP126, CEP164, CERS6, CHD6, CHD7, CHD9, CHGA, CHGB, CHRM3, CHST11, CHST9, CHSY1, CIROZ, CLASP2, CLIP4, CLMN, CLTC, CMIP, CMTM8, CNIH3, CNKSR3, CNNM2, CNTN1, CNTN4, CNTN5, COBL, COL14A1, COL15A1, COL18A1, COL1A1, COL1A2, COL3A1, COL4A1, COL4A2, COL5A1, COL5A2, COL5A3, COL6A1, COL6A2, COL6A3, COMMD1, COMMD10, COP1, COX7A2L, CPD, CPE, CPEB3, CPEB4, CPNE4, CPQ, CRACD, CRADD, CREBRF, CRISPLD2, CRY1, CSGALNACT2, CSNK1E, CSRNP3, CSRP2, CSTPP1, CTNNA2, CTNNA3, CTNND1, CTSB, CTSD, CTSL, CTTN, CUX1, CYGB, CYP20A1, CYRIB, CYTH3, DAAM1, DAB1, DAB2, DACH1, DACH2, DAPK1, DAPK2, DAZAP2, DCAF10, DCBLD2, DDR2, DDX17, DDX39B, DDX3X, DDX5, DENND1A, DENND2A, DENND2B, DENND4A, DENND5B, DGKH, DIP2B, DIP2C, DLC1, DLG1, DLG2, DMD, DNAH11, DNAH14, DNAJC1, DNAJC5, DNAJC6, DNMT3A, DOCK10, DOCK3, DOCK4, DPH6, DPP6, DRC8, DSCAM, DSCAML1, DTNA, DTNB, DYM, DYNC1LI2, DZIP3, EBF1, ECE1, EDARADD, EDNRA, EEIG1, EFNA5, EFR3A, EGR1, EHBP1, EHD2, EHMT1, EIF1, EIF3A, EIF4A1, EIF4A2, EIF4G2, EIF4G3, ELAPOR1, ELAVL4, ELF3, ELL2, ELMO1, ELP4, EMILIN1, EML5, EML6, ENAH, ENC1, ENOSF1, ENPEP, ENPP2, ENTPD4, ENTREP2, EPAS1, EPB41, EPB41L2, EPB41L3, EPB41L5, EPHA3, EPS15, EPS8, ERC1, ERCC6L2, ERO1B, ERRFI1, ESRRG, ETS1, EVI5, EWSR1, EXOC1, EXOC4, EXOC6B, EXOSC10, EYS, FAAH2, FADS1, FAF1, FAM133B, FAM135A, FAM135B, FAM168A, FANCC, FAP, FARP2, FAT1, FBLIM1, FBXL17, FBXL2, FBXO11, FBXO16, FBXO32, FBXO42, FBXW11, FBXW7, FBXW8, FER, FERMT2, FGD4, FGF12, FGF14, FGGY, FHIP1A, FHIT, FHOD1, FKBP5, FLNA, FLNB, FMN1, FMN2, FMNL3, FN1, FNBP1L, FNDC3A, FNDC3B, FNIP2, FOCAD, FOS, FOSB, FOXK2, FOXO1, FOXP2, FRAS1, FRMD4A, FRMD4B, FRY, FSTL1, FSTL4, FSTL5, FTH1, FTL, FTO, FUS, FUT8, FXYD2, G3BP1, G6PC2, GABRB3, GAD2, GALK2, GALNT13, GALNT2, GAPDH, GAS2, GATAD2B, GBF1, GCG, GCNT1, GDA, GDAP1, GGA2, GGNBP2, GIPR, GJC1, GLCCI1, GLG1, GLI3, GLIS3, GLP1R, GLRA1, GLS, GMDS, GNAO1, GNAQ, GNAS, GNG2, GNG7, GOLIM4, GPATCH8, GPHN, GPM6A, GPNMB, GPR137B, GPR158, GRAMD2B, GRIA2, GRIA3, GRIA4, GRIK2, GRIP1, GRK3, GRK5, GRM4, GSE1, GSK3B, GTF2IRD1, GUCY1A2, H3-3B, HADH, HCFC1, HDAC4, HDAC9, HECTD4, HECW2, HERC1, HERC2, HERC4, HES1, HES4, HEYL, HIBADH, HIBCH, HIC1, HIF1A, HIP1R, HIVEP3, HK1, HLCS, HLF, HMGCLL1, HMGXB3, HNRNPA2B1, HNRNPA3, HNRNPAB, HNRNPDL, HNRNPH3, HNRNPU, HOMER1, HOOK1, HOOK2, HOXB3, HOXB4, HP1BP3, HS6ST3, HSP90AA1, HSP90B1, HSPA5, HSPA8, HSPH1, IAPP, ICA1, ICE1, IER2, IER3, IFI16, IGF1R, IGF2R, IGFBP4, IGFBP5, IGFBP7, IL6ST, ILK, IMMP1L, IMMP2L, IMPA2, INPP4B, INS, INVS, IQGAP1, IQSEC3, IRF1, IRS2, ISL1, ITCH, ITFG1, ITGA1, ITGA11, ITGAV, ITGB1, ITGB3, ITGB5, ITM2B, ITM2C, ITPR1, ITPRIPL2, JAG1, JAK1, JAKMIP2, JARID2, JAZF1, JMJD1C, JUN, JUNB, KANK2, KANSL1, KANSL1L, KANTR, KATNIP, KCNB2, KCND2, KCNE4, KCNH1, KCNH7, KCNIP1, KCNJ3, KCNJ6, KCNK1, KCNK16, KCNK3, KCNMA1, KCNMB2, KCTD8, KDM4C, KDM5A, KIAA0319, KIAA1217, KIAA1328, KIAA1958, KIF13A, KIF1A, KIF5C, KIRREL3, KLF12, KLF6, KLF9, KLHL29, KRR1, KSR1, KSR2, KTN1, LAMA4, LAMB2, LAMC1, LAMC3, LAMP2, LARGE1, LARP1, LCLAT1, LCORL, LDHA, LDLRAD3, LDLRAD4, LEPROT, LHFPL2, LHFPL4, LIMA1, LIMCH1, LINGO2, LLGL2, LMCD1, LNPEP, LPP, LRBA, LRCH3, LRFN2, LRMDA, LRP1, LRRC32, LRRC8D, LRRTM3, LRRTM4, LSAMP, LSS, LTBP1, LTBP4, LYST, MACROD2, MAGI1, MAGI2, MAGI3, MAML2, MAML3, MAN1A1, MAN1C1, MAP1B, MAP2, MAP2K4, MAP2K5, MAP3K15, MAP3K20, MAP4, MAP7, MAPK10, MAPK8, MAPKAPK2, MARCKS, MARK1, MAST4, MAT2A, MBD3, MBD5, MBNL2, MBP, MCF2L, MCF2L2, MCL1, ME3, MEF2A, MEF2C, MEGF9, MEIS1, MEIS2, MFGE8, MGAT4A, MGAT4C, MGRN1, MICAL3, MLEC, MLLT10, MLXIPL, MMP14, MNX1, MOB1B, MPRIP, MRC2, MSANTD3, MSN, MT-CO1, MT-CO3, MT-CYB, MT-ND1, MT-ND2, MT-ND6, MTMR3, MTMR7, MTSS1, MTUS2, MYADM, MYCBP2, MYEF2, MYH10, MYH14, MYH9, MYL12A, MYL9, MYO1D, MYO3A, MYO5B, MYO9B, MYT1L, NAALADL2, NALCN, NALF1, NAV1, NAV2, NAV3, NBEA, NBEAL1, NCALD, NCAM1, NCOA1, NCOA2, NCOA7, NCOR2, NDRG1, NDRG2, NDUFA9, NDUFV3, NEBL, NECTIN3, NEDD4L, NEGR1, NEK1, NEO1, NEURL1, NEXMIF, NFASC, NFATC2, NFATC2IP, NFIA, NFIB, NFKBIZ, NHSL2, NID1, NID2, NINL, NKX2-2, NLGN1, NLK, NMNAT2, NOL4, NOTCH3, NOVA1, NPAS3, NPDC1, NPHP3, NPTX2, NR2F2, NR3C1, NR3C2, NR4A1, NR4A2, NR4A3, NRCAM, NREP, NRG1, NRXN1, NSMCE2, NT5C2, NTN1, NUPR1, OLFML2A, OPTN, OSBPL10, OSBPL6, OTUD7A, OTULINL, PACRG, PACS1, PAG1, PAK3, PALLD, PALM2AKAP2, PAM, PAN3, PANK3, PAPPA2, PAPSS2, PARD3, PARD3B, PARM1, PARP14, PATJ, PAX6, PBX3, PCDH7, PCGF5, PCLO, PCMTD1, PCNX2, PCNX4, PCSK1, PCSK1N, PCSK2, PDE10A, PDE1A, PDE3A, PDE3B, PDE4C, PDE4D, PDE7B, PDE8B, PDGFA, PDGFRB, PDK4, PDLIM3, PDSS2, PDXDC1, PDZD2, PDZRN3, PEX26, PFKL, PFKP, PGBD5, PGCKA1, PHACTR2, PHACTR4, PHF21B, PHIP, PHLDB1, PHLDB2, PHTF2, PI4KA, PIAS1, PIEZO2, PIK3C2A, PIK3R1, PISD, PITPNC1, PKM, PKP4, PLAGL1, PLAT, PLCB1, PLCB4, PLCL2, PLCXD3, PLEKHA6, PLEKHG1, PLEKHH2, PLEKHO1, PLIN2, PLOD2, PLPPR1, PLXDC1, PLXDC2, PLXNB2, PLXND1, PMEPA1, PNISR, PNPLA7, POLR2B, POLR2J3, POU6F2, PPA2, PPARG, PPARGC1B, PPFIBP1, PPL, PPM1E, PPM1H, PPM1L, PPP1CB, PPP1R12B, PPP1R15A, PPP1R9A, PPP2R5C, PPP3CC, PPP6R3, PRKAG2, PRKCA, PRKCE, PRKCH, PRKD1, PRKG1, PRKN, PRMT2, PRP4K, PRR16, PRXL2A, PSAP, PSD3, PSMA1, PSMC6, PTEN, PTGIR, PTK2, PTMA, PTP4A3, PTPN3, PTPN4, PTPRD, PTPRE, PTPRF, PTPRG, PTPRJ, PTPRN, PTPRN2, PTPRT, PWWP2A, PXDN, R3HDM1, RAB10, RAB11A, RAB11FIP1, RAB28, RAB2A, RAB30, RAB31, RAB3GAP1, RAB3IP, RABGAP1L, RABL6, RAD51B, RADX, RAI14, RALGAPA2, RALGPS1, RALGPS2, RALYL, RAP1GAP, RAP1GAP2, RAPGEF4, RASGEF1B, RASGRF1, RBFOX2, RBFOX3, RBM47, RBMS1, RBMS3, RBMX, RCAN2, RCAN3, REDIC1, REPS1, RERE, REST, RFX3, RFX6, RGS5, RGS7, RGS9, RHOQ, RIC3, RIF1, RIMBP2, RIMS2, RIN2, RIPOR2, RND3, RNF111, RNF130, RNF150, RNF152, RNF213, ROBO1, ROBO2, ROCK2, ROR1, RORA, RPH3AL, RPL10, RPLP1, RPS28, RPS6KA3, RRBP1, RREB1, RTF1, RTN1, RTN4, RTN4RL1, RUFY3, RUNX1, RUNX1T1, S1PR3, SAMD11, SAMD12, SAMD3, SCAMP5, SCAPER, SCD5, SCFD2, SCG5, SCGN, SCLT1, SCMH1, SCML1, SCN8A, SDK1, SEMA6D, SENP7, SEPTIN7, SERINC3, SERPINE1, SERPINH1, SESN1, SETBP1, SEZ6L, SF3B1, SFT2D2, SGIP1, SGK3, SGMS1, SGMS2, SGPP2, SGSM1, SH3GL2, SHISAL2B, SHTN1, SIK2, SIK3, SIL1, SIN3B, SIPA1L1, SIPA1L2, SIPA1L3, SKAP2, SKIC3, SKIL, SLC12A2, SLC16A12, SLC25A12, SLC25A13, SLC25A36, SLC29A4, SLC2A13, SLC2A3, SLC30A8, SLC35F3, SLC35F4, SLC38A2, SLC38A4, SLC39A11, SLC3A2, SLC43A2, SLC44A5, SLC4A10, SLC4A8, SLC5A3, SLC60A2, SLC6A6, SLC7A11, SLC7A2, SLC7A5, SLC7A8, SLC8A1, SLIT3, SLK, SLX4IP, SMAD7, SMARCE1, SMC5, SMG6, SMOC1, SMTN, SMYD3, SNAP25, SNAP91, SND1, SNED1, SNRK, SNTG1, SNTG2, SNX29, SOBP, SON, SORBS2, SORBS3, SORL1, SOX4, SOX5, SOX6, SPAG16, SPARC, SPART, SPATA13, SPC25, SPEN, SPHK1, SPIDR, SPIRE1, SPON2, SPPL3, SPTB, SPTBN1, SPTBN4, SQSTM1, SRGAP3, SRP14, SRPK2, SRPX2, SRRM2, SRRM3, SRSF10, SRSF5, SS18, SSBP2, SSBP3, SSH1, SSH2, SST, ST18, ST3GAL3, ST3GAL5, ST6GALNAC5, STARD9, STAT2, STAU2, STK33, STOM, STOX2, STPG2, STX1A, STX8, STXBP1, STXBP5, STXBP5L, SUPT3H, SUSD1, SUSD4, SUSD6, SYNE2, SYNM, SYP, SYT13, SYT14, SYT16, SYT7, TACC1, TAF3, TANC1, TANC2, TASP1, TBC1D1, TBC1D16, TBC1D22A, TBC1D4, TBC1D5, TBC1D8, TBCD, TBL1X, TBX2, TBX3, TCERG1L, TCF20, TCF4, TCF7L2, TEAD1, TENM3, TFPI, TGFB3, TGFBI, TGFBR2, TGFBR3, THBS1, THRB, TIAM1, TIMP1, TIMP3, TKT, TLE5, TLK1, TLN1, TM4SF4, TMBIM6, TMCC1, TMEM108, TMEM117, TMEM131L, TMEM132B, TMEM132D, TMEM135, TMEM150C, TMEM163, TMEM164, TMEM178B, TMEM181, TMEM236, TMEM63C, TMEM65, TMOD1, TNFRSF14, TNIK, TNKS, TNRC18, TNRC6A, TNRC6B, TNS1, TNS2, TOM1L1, TOX, TP53BP1, TPD52, TPM1, TPM4, TPR, TPST1, TRA2B, TRAK1, TRAPPC9, TRIM56, TRIM73, TRPM3, TSHZ1, TSHZ2, TSPAN2, TSTD3P, TTC14, TTC17, TTC28, TTC3, TTC7B, TTC8, TTPAL, TTR, TUBA1A, TUBA1B, TUG1, TUSC3, TXNDC11, TYMP, TYW1B, UACA, UBA2, UBE2H, UBE3C, UBL3, UGCG, ULK4, UMAD1, UNC13A, UNC13B, UNC5B, UNC5D, UNC79, UNC80, USP24, USP25, UTRN, UTY, VAT1L, VCL, VEGFA, VEGFB, VGF, VIM, VMP1, VOPP1, VPS13B, VPS41, VPS4B, VSTM4, VTI1A, VWC2L, VWDE, WAC, WASHC4, WDPCP, WDR17, WDR26, WIPF2, WNT4, WNT5B, WSCD2, WWC2, WWOX, XAF1, XIAP, XKR4, XKR6, XPR1, XRN1, YAP1, YWHAZ, ZBED1, ZBTB20, ZBTB38, ZBTB46, ZC3H3, ZCCHC14, ZCCHC7, ZDHHC14, ZEB2, ZFAND3, ZFAND5, ZFHX3, ZFP36L1, ZFYVE16, ZMIZ1, ZMYND8, ZNF10, ZNF106, ZNF248, ZNF254, ZNF331, ZNF33A, ZNF385D, ZNF407, ZNF462, ZNF483, ZNF516, ZNF521, ZNF609, ZNF721, ZNF780B, ZRANB2, ZSWIM5, ZXDC
